Paper: PMC9816984
Gene lists read by software from the paper's tables and supplementary files (Rummagene). Names were converted to human gene symbols, whatever the organism studied; row order is not kept.

Column: main.nxml--Gene_Name
Caption: For MCC methods, top-10 hub-nodes are ranked with red to yellow-colored gradient (Figure 6). **Table 2**  Molecular function of hub proteinsIGF2RGNB4ASB14CDC5LFBXL3DET1NUDT4NED4L
Genes (7): GNB4, ASB14, IGF2R, NUDT4, FBXL3, CDC5L, DET1

Column: mmc1.csv--Hub_gene
Caption: Supplimentary File S1.csv
Genes (8): GNB4, ASB14, NUDT4, IGF2R, FBXL3, CDC5L, KLHL9, DET1
